Paper: PMC11908401
Gene lists read by software from the paper's tables and supplementary files (Rummagene). Names were converted to human gene symbols, whatever the organism studied; row order is not kept.

Column: jir-18-3535.nxml-Table_2-Degree; jir-18-3535.nxml-Table_2-MNC; jir-18-3535.nxml-Table_2-Closeness
Genes (20): CASP1, CCL2, CCL20, CCL4, CXCL1, CXCL10, CXCL11, CXCL13, CXCL8, CXCL9, CXCR2, FCGR3A, ICAM1, IL1A, IL1B, ITGB2, MMP9, PTGS2, PTPRC, TLR2

Column: jir-18-3535.nxml-Table_2-MCC
Genes (20): CCL19, CCL2, CCL20, CCL4, CD40, CXCL1, CXCL10, CXCL11, CXCL13, CXCL8, CXCL9, CXCR2, FCGR3A, ICAM1, IL1A, IL1B, MMP9, PTPRC, SELL, TLR2

Column: jir-18-3535.nxml-Table_2-EPC
Genes (20): CCL2, CCL20, CCL4, CXCL1, CXCL10, CXCL11, CXCL13, CXCL2, CXCL8, CXCL9, CXCR2, FCGR3A, ICAM1, IL1A, IL1B, ITGB2, MMP9, PTGS2, PTPRC, TLR2

Column: jir-18-3535.nxml-Table_2-Stress
Genes (20): ABCG2, CCL2, COL1A2, CXCL10, CXCL8, CXCL9, FCGR3A, GUCA2A, ICAM1, IL1A, IL1B, LCN2, MMP7, MMP9, PLA2G2A, PTGS2, PTPRC, REG3A, SPP1, TLR2

Column: jir-18-3535.nxml-Table_2-Overlap
Genes (11): CCL2, CXCL10, CXCL8, CXCL9, FCGR3A, ICAM1, IL1A, IL1B, MMP9, PTPRC, TLR2
